Paper: PMC11109119
Gene lists read by software from the paper's tables and supplementary files (Rummagene). Names were converted to human gene symbols, whatever the organism studied; row order is not kept.

Column: 41467_2024_48706_MOESM5_ESM.xlsx-SD13-Supplementary_Data_13_Differentially_expressed_genes_in_each_CMS_class_in_the_single-sample_primary_tumor_set_samples_analyzed_on_HTA_n_217
Genes (565): QKI DEFA6 SLIT2 BRI3BP OTULINL CA8 FPR2 ELAPOR1 FBLN1 EXO1 PI3 MYL9 FGF7 FAM177B THBS4 CYBB REP15 CCNA2 CLMP DLGAP5 C7 PXDN SGCE CLEC2B CRISPLD1 HSD11B2 CCNB1 JAM3 APOD NCAM2 TAGLN DEFA5 LCN2 BCAT1 ADGRL4 MS4A8 MYB ZNF141 SACK1B MYH11 SYT11 MSR1 ITGBL1 KCNMA1 FAXDC2 GUCY2C FBLN5 AMOTL1 PRKG1 AHNAK2 CXCL1 PDPN TMEM47 TIMP3 CCDC68 PIGU GNB4 FRMD6 NEK3 CYP1B1 PLAAT4 EFEMP2 EML1 SAA2 CTSK ANOS1 TMEM171 SGCD ANXA10 DSG3 PLEK SMIM31 MMP14 CASP5 ANGPTL1 MMP1 CYP7B1 ANK2 FLNA DHRS9 MYO5A GMDS LRRK2 GALNT7 GPSM2 HSPA4L FCGR3B PRRG4 RETNLB KNL1 A2M ACP3 OLFML2B GLT8D2 PIWIL1 EHF PIK3AP1 SYNPO2 CXCL10 FAM3D SERPINF1 GPC6 FCGR1A PCDH18 CTTNBP2 AREG ENTPD5 DTL MFAP4 HCAR2 PRRX1 ANXA6 NRP2 TMPRSS2 TSHZ2 SLC27A2 MKI67 CCN2 TINAG IGFBP7 PDE1A ABCB1 AXIN2 CADPS ECT2 MPDZ NEXN PLA2G12B GABRP RECK SVEP1 LIPH GLI3 SPART SYNM HEG1 ADAMTS1 GGH KYNU PLCB4 HUNK DES MUC5AC RARRES1 GPX8 SEMG1 SELENOP ZEB1 SEMA5A CXCL12 NIBAN1 DUOXA2 SERPINE1 L1TD1 TYROBP MXRA5 PLEKHS1 AOC3 NKD1 ACSS3 TMEM150C UGT8 ZEB2 COLEC12 FREM1 STOM FERMT2 EPDR1 PM20D2 ASPM H2BC14 TSPAN13 TSPAN2 TMEM236 CYBRD1 PRKAA2 ZFHX4 ADAMTS12 TMC5 HAS2 DDC PMP22 SORBS1 PTPRO PSAT1 MNDA FFAR4 CES3 CACNA2D1 SAMD5 PKD2 COL15A1 HK2 ODAM PBK CALHM5 PDGFRB GZMA LRRC15 APOC1 B3GALT5 PCDH17 GXYLT2 CD163 KIF18A B4GALNT2 ADAMTS2 YAE1 CAVIN1 CST1 CDH17 APOBEC1 AOAH ADTRP TUSC3 CFTR ANGPTL2 ZG16 TSPAN1 GUCA2A MSRB3 GIPC2 COL6A1 ANTXR1 AHCYL2 TSPYL5 CASP1 PLXDC2 LGALS4 BCL2L15 MEIS2 ARL4C ENPP3 ABCA1 CXCL11 PTGS2 PCK1 MGP FBXO32 ZNF521 GPA33 OMD BUB1 C8orf88 MT1G BMP5 MYH10 MOGAT2 COPZ2 BIRC3 ARHGAP11A MITF FREM2 MUC12 VIL1 PGM5 PTPRM CDS1 PLS1 VIM PHLDB2 SCGB2A1 TIMP2 MT2A MFAP5 PDZRN4 FABP2 DUSP4 CDX2 EDIL3 COL14A1 SLC9A2 ICAM1 TMIGD1 ZNF43 CHRDL1 SLC44A4 LAMA2 ZNF595 PLN CALD1 LSAMP EPYC SESN3 BCAS1 CCN1 CKB GPR15 TREM1 TCF4 FSTL1 EPHA3 RHOJ NRP1 CXCL8 GBP5 AKT3 CEACAM7 DMD AEBP1 GBP4 FCER1G PCDH7 JAM2 PPP1R14C CDHR1 IYD TSPAN6 DNAAF9 HMCN1 REG3A C1S LY6G6D IDO1 PLA2G10 FCGR2A IL1B MYOCD LRCH2 CD274 TRPA1 ATOH1 LRP1 NPSR1 NAT2 ST6GALNAC1 CRISPLD2 LAMA4 TRPS1 GRM8 PLXNC1 BICC1 TENM3 MAP1B STIL CLCA4 BST2 CXCL14 KCTD12 BNC2 APOL1 CAB39L MOXD1 PTPRD SLC7A11 DMBT1 SGIP1 SLC26A2 QPRT SAMD9L TNFRSF11A SLC28A3 MXRA7 CKMT1B NOX4 ACTG2 SCN7A DACH1 IQGAP2 CLCA1 COL8A1 F13A1 MAB21L2 NDC80 TGFB1I1 ATP8B1 CLIC4 C3orf85 TNS1 CXCL9 MFGE8 RASSF8 ITLN1 PDLIM3 PDE3A GUCY1B1 VNN1 SPARC KRT20 DPYD VIP ADH6 PPP1R3C GJA1 PECAM1 LAPTM5 KCNA6 NCAPG MT1H GNE SMARCA1 FER1L6 TRPC1 FRZB F2RL2 ECM2 SLC2A3 AKAP12 CLSPN SPOCK1 FARP1 ATP2B4 A1CF CLEC4E AQP9 LTBP1 EFEMP1 CPED1 RNF43 PALMD CDCA2 ENTPD1 PCMTD2 COMP XDH SLITRK6 EPM2AIP1 VNN2 CTSL POU5F1B RUNX1T1 GUCY1A1 GPR160 SDR16C5 SLC17A4 ACSL5 ATP9A ALDH1L2 S100A14 C5AR1 SLC4A4 UGT2B17 ESCO2 SGPP2 CYP2C18 ATP10B BCL2A1 INHBA SPARCL1 GSDMB UGT2A3 CENPE AXL CCDC88A POPDC1 CXCL13 HMGCS2 IGFBP5 ARSJ HLA-DRB5 CASQ2 ACSM3 HEPACAM2 CALCRL RAB23 GNG4 DPYSL3 PRLR FILIP1 MMP12 MOCOS CXCL5 TGFB3 UGT1A8 PIGR LRRC66 SHROOM4 MEIS1 DDR2 KLHL5 ARL14 FAM111B NXPE2 HTRA3 ADGRL2 CD248 CCL28 LYVE1 ANXA1 OGN SYTL5 FPR3 IBSP FOXP2 ADH1C SI SDC2 RPS6KA6 MAP7D2 TPX2 CPS1 TFCP2L1 LGALS1 POFUT1 VCAM1 COL6A2 ERP27 TYMS IL1R1 SLC19A3 PRKD1 KIF11 COL4A1 CDC6 SESN1 C1R TOP2A TPM2 ABCC9 B3GALT1 C11orf96 IGF1 SPON1 BAG2 THY1 CNN1 SLC1A1 GFPT2 REG1B COL4A2 EDNRA ACTA2 ALOX5AP NCF2 PI15 OAS2 OSMR MS4A12 TTPA HTRA1 FLRT2 SELE MOCS3 SPINK4 DPEP1 TC2N PDGFC GASK1B CAPN9 RGS5 ABI3BP AKR1B10 SKA1 HCAR3 CLEC5A LMOD1 KIF14 PTGIS CA2 FAT4 SLIT3 GEM CDH2 PRELP SEMA3C ITGA11 OLFM4 ID1 CDK14 SEMA3A THBS1 RBMS1 CDH11 NID1 SRPX

Column: 41467_2024_48706_MOESM5_ESM.xlsx-SD14-Supplementary_Data_14_Differentially_expressed_genes_in_each_CMS_class_in_the_single-sample_primary_tumor_set_samples_analyzed_on_HuEx_n_201
Genes (429): PRUNE2 MFAP5 SMIM31 PDE3A MS4A8 SLC26A2 PKD2 CYP2C18 EREG PHGR1 ENTPD5 SLC28A3 EPHA4 CHRDL1 DPYD GLT8D2 THY1 DMBT1 DHRS9 TMEM171 UGT2B15 ST6GALNAC1 LGALS1 COL14A1 MUC4 SLC28A2 CYBRD1 EDNRA RHBDL2 MEP1A FGF7 VIL1 PLXDC2 SEMA3A GCNT3 IL1R1 MYO1A FNDC1 LRRC31 CLEC5A HHLA2 NRP2 TGFB3 SLC38A4 CDK14 ATP8B1 MXRA5 LYVE1 APOD EPHA3 SELE EVI2B C1R GEM CPNE1 ANTXR1 PLN H3C1 DPYSL3 DUSP4 TRPM6 GPA33 TNS1 VSNL1 TAGLN REP15 DUOXA2 C7 GFPT2 MUC12 H2AC4 HGD PLA2G12B VIM TTPA XDH AKAP5 ABCC2 ZG16 CDH2 JCHAIN IFI16 PCK1 PIGR MAB21L2 TMEM252 KRT20 CAB39L COL15A1 CCDC80 AHCYL2 IGFBP7 CD53 TINAG L1TD1 ACSM3 TSPAN6 INHBA CDHR1 BCAS1 PLA2G4A DES TSHZ2 PRKACB NXPE2 RUBCNL QPRT PDLIM3 SLC2A3 FPR2 B3GNT7 TFCP2L1 GIPC2 CNN1 CTSL COL6A1 PDCD1LG2 ACTG2 MUC17 POFUT1 IL1B GSPT2 PBLD MYH11 CALHM5 PROM1 TCEA3 PTPRD FFAR4 CYP1B1 SERPINB5 DACH1 MSRB3 ARL14 OLFML2B MFAP4 ANO1 GNG4 SPOCK1 LY6G6F-LY6G6D CLEC4E IYD LAPTM4B TMEM47 PLA2G2A MEIS1 HUNK CALCRL PLA2G10 ANXA10 GABRE COL8A1 SATB2 SYTL2 GLIPR1 CDH17 CXCL13 MFGE8 F13A1 IDO1 MMP14 FBXO32 SI MYL9 RCN3 NOX1 ATOH1 C3 PLA2G7 SYNPO2 RETNLB HCAR3 TNFRSF11A ATP9A PTGS2 WWTR1 ADH6 SHROOM4 SERPINE1 DDC MMP1 CASP5 AHNAK2 ATP10B MMP12 ADAMTS12 OGN SLC39A5 KLF4 ADTRP PLCE1 KLK1 CAPN9 CRISPLD2 ITGBL1 SLC9A2 RETREG1 B3GALT1 SLC6A4 CD248 GPX8 NR3C2 OMD FCGBP COL6A3 PLAGL2 CXCL12 ERP27 CCL21 ELAPOR1 PARM1 CES3 TMEM45A NOX4 KYNU APOC1 PPP1R3C TREM1 GPC6 GUCY2C HMCN1 GBP4 SERPINF1 LTBP1 PLAC8 AKT3 ANOS1 IL1RN COL11A1 MMP3 RPS6KA6 CXCL8 AEBP1 CLDN18 BICC1 TIMP3 FABP1 TYMS SERPINA1 CCL28 ACTA2 SERPING1 MXRA8 SDC2 AKR1B10 AKAP12 CWH43 PXDN HLA-DRA PRKD1 FITM2 SEMA6A FABP2 OSMR CACNA2D1 CYP2B6 HAVCR1 CST1 MOXD1 PLPP4 PBK BTNL8 SDR16C5 RGS2 LY6G6D SAMD9L TMEM236 CYP4F2 NNMT PALM2AKAP2 SYT11 MAOA TIMP2 AREG LMO3 BTNL3 ATP8A1 HSD11B2 PTGIS ZEB1 CRACR2A ADH1C AXIN2 DDR2 LAPTM5 CXCL9 PTGER2 ANXA1 CLMP TSPAN2 GNE CCL3L1 EFEMP1 GUCY1B1 SEMA3C CLIC4 SIDT1 CHST5 SPINK4 SLITRK6 SYTL5 AOC3 SLC10A5 CXCL10 PPP1R14D ITGA11 PDGFC ITLN1 PRLR FERMT2 UGT2B17 GPR15 FRMD6 MRAP2 VIP SEMA5A LCN2 RAB31 ANGPTL1 BCAT1 HEPH MUC2 FMO5 VCAM1 VNN1 TCN1 FLNA EDIL3 GALNT12 GREM1 HSPA4L SGK2 BCL2L15 GNB4 LAMA4 PRELP CDH11 FAM3D GRM8 ALDH1A1 CXCL14 KLHL5 GGH TC2N MPV17L CCDC68 LAYN GALNT5 TOX ABCB1 IL1R2 JCAD CASQ2 ABCC9 FCGR3A COL6A2 CHP2 ASCL2 SLC5A6 PLK2 HNF4A HEPACAM2 C1S A1CF TMIGD1 TM4SF4 THBS1 SGCD FBLN1 SLIT2 ANGPTL2 SLC19A3 CXCL5 LCP1 MGP PRR15 BST2 DCN MPDZ LYZ NAT2 B3GALT5 H3C12 OLR1 KCNA6 SPON1 FSTL1 ISX TRPA1 FER1L6 GUCA2A GUCY1A1 CA2 RGS5 HTRA1 B4GALNT2 CREB3L1 GBP5 TSPAN1 SORBS1 FAM177B LMOD1 VNN2 ENPP3 MAP7D2 UBD THBS4 ISLR UGT1A10 PMP22 IQGAP2 CALD1 CFH SPARCL1 MUC1 CA12 TMPRSS3 SLC4A4 IHH NPSR1 SMARCA1 NXPE1 FIBIN MAP1B PDGFRB ACP3 CLCA4 PGM5 NAP1L3

Column: 41467_2024_48706_MOESM6_ESM.xlsx-Fig3d-Gene_symbol
Genes (695): INHBA NUP210 RAB27B WEE1 TOP2A APOD ACTG2 HMGCS2 AREG TIMP1 PSME1 TGFBR3 SKA1 DUSP4 REG4 TEK EPHA2 PLAGL1 PDE10A COL15A1 IBSP CEP55 UTRN VWA5A CLSPN BLM POSTN RBP4 RPL34 ERAP1 RFC4 CAPN8 PSMD12 GLO1 CYP39A1 EPB41L3 CDH5 H2BC12 LGR5 CD14 MCM6 LIF KIF23 HEPH CXCR4 FOXF1 FLT1 CD55 SNRPA1 STX3 DKK4 ZWILCH CD86 ASRGL1 DPYSL2 ANPEP CCL2 DTL TLR8 FBLN5 ANXA10 KIF2C MCM8 RASA3 COL3A1 KIF20A MNAT1 SERPINE2 NID1 NCAPD3 COL6A1 CBX5 PCNA JAG1 TNFSF4 EGF TPH1 CAB39L CEACAM1 H2BC14 JUN PLVAP CDC25B ECM2 TAGLN H2BC9 NEXN SLC26A2 DUSP6 PRSS2 UPF3B FN1 EXOSC8 TRIB1 MYBL2 MFAP4 COL8A1 CHP2 CROT LAMB3 LAMC1 PNP MYC A1CF RBL1 PPP1R14C UBE2T VCAN ENPP2 ESCO2 IL7R PRIM1 POLA1 NUSAP1 MS4A6A SDC2 LAMA2 FGFR2 FAS FUCA1 GNG4 COL6A3 TNFAIP3 TRAT1 SPP1 SFRP4 H2BC3 GEM CCN4 DACH1 DPYSL3 FAP TFEC EIF1AX ITGA4 COL5A2 SORBS2 MMP1 VCAM1 CEACAM6 VSIG4 GPSM2 MAP7D2 TNC IL33 MMP3 NDNF ITGA11 COL11A1 LRP4 TMEM176B CCN2 COL12A1 PLEK2 KIF18A MMP7 CHAF1B MEIS1 SPIN3 AIF1 H2BC5 IGFBP3 ANLN ETV4 PBK HOXB3 EDNRA LAPTM5 IFNG CRISPLD2 MS4A4A PRRX1 BIRC3 ETS1 CAPN9 PLA2G4A HOXA3 ETS2 CENPH NOX4 MELK SGCB RASGRP3 NNMT ITGAV CDH1 TFPI2 MYEF2 SERTAD4 COL10A1 XBP1 TNFAIP6 USP53 RUNX1T1 HKDC1 RPP40 LRRC15 HTRA1 LMOD1 CYP1B1 ITGAL CCNA2 KIF11 TIMP2 TFPI GLT8D2 XRCC2 TGM2 CYP2B6 PDGFRB CCNB1 CENPQ EFNA1 FERMT2 KRT23 SEPTIN6 ADAM12 SLC12A2 SLC6A8 RNF213 ITGAM CDH2 CAPN6 C3AR1 EMP3 CSTF2 TPX2 MMP9 ISX SPARC HELLS SOX4 ICAM1 TUBGCP4 ADAMTS4 RUBCNL MMP16 CALCRL ITGB4 MYL9 FSTL1 CD163 PDS5B IGSF6 MATN2 TLR2 TGFB3 RB1 CD44 DYNC2H1 MMP19 SP140 PLK1 ENG MSR1 ANO1 PTCH1 CXCL6 P3H2 ESCO1 CCL20 MYO5A PSMB9 CKAP2L KNTC1 PLOD2 CENPU CTSK SNTB1 AKAP12 CDA KLHL13 TUBG1 GADD45B COMP ALDH1A3 DNA2 KCNN4 CFH FZD8 NRP1 F13A1 CDCA2 FEN1 PLK4 SPOCK1 CENPE CENPN MMP14 CDH6 HOXB13 CD93 CXCL8 CDC20 NCAPH MUC12 RAB31 ODC1 WIF1 GLIPR1 MFAP5 GPR15LG FLNA SLC38A4 FPR1 GPNMB AEBP1 SH2D1A CETN2 FGA BCL2 ANG GJA1 PIK3CG SACS CLEC7A NUF2 COL17A1 EDIL3 SPON1 MT1E SATB1 RORA DAB2 ORC6 NUP107 TBC1D4 KIF4A ADAMDEC1 CAPN13 H2AC4 LIFR TYMS GFPT2 ABI3BP ANGPT2 NUP42 A2M ZNF93 ST6GAL1 NT5E ATAD2 PTGS2 CENPF PHLDA1 HIF1A CTSV ACTA2 CEACAM8 LCP1 KLK7 TNMD PRKAR2B DSN1 ADAMTS2 CEP70 RGS1 CAV1 PMP22 ORC1 APOLD1 SCG5 COL14A1 TPSAB1 LY86 SDC4 ZNF714 NUS1 UTP15 PECAM1 CD248 LEF1 NRP2 CDC25A MYB PPP1R15A LMNB1 SRPX2 G0S2 POLR2A DIAPH3 CEL CDH11 CLIC4 PRKD3 RRM1 E2F5 CALD1 CPAP IGFBP2 WARS1 SNRPB2 RGS16 FOXM1 EFEMP2 COL1A2 EIF2S1 DUOX2 MAD2L1 AURKB MTHFD2 CXCL9 ZNRF3 MUC5AC ITGA5 CDHR1 ITGAX ANKH LOX P4HA1 PSMA3 PRKD1 HSD11B1 HBEGF AURKA IGF1 FIRRM PALB2 NCAPG2 PSMD5 GINS1 BRCA1 SLC26A3 TAF13 ITM2A CXCL12 H2BC17 WDR35 CCNB2 JAM3 H3C1 KDR BTK PDE3B ESM1 ACE2 ZNF141 NCF2 CDC6 GTF2H3 AJUBA TIMP3 DMD MMP10 LY96 C1QBP PLAT FBN1 CADPS ZNF85 IL18 BGN LAMA3 FCER1G MASTL CTHRC1 SULF1 SERPINE1 ZEB2 OLFML1 MUC20 PRDM1 CXCL14 PLAU RSAD2 AMOT IL17RD SMC2 BMP4 VRK1 EXO1 HSPG2 UBE2C TGFB2 C3orf85 DEPDC1 HOXA7 CDK6 IFRD1 JUP H2AC14 COL4A1 CCDC14 ABCB1 PFN2 CEP152 ITGB6 RAD51C NDC80 NDC1 THY1 CDC16 COL4A2 CH25H LAMB1 RAD51AP1 PSMA7 NTN4 FRZB RNF157 SCML2 PGM2L1 TGFBI GREM1 DIO2 HCLS1 ITGA1 EFEMP1 THBS2 DKC1 CTSS RGS4 PRKG1 NOP56 ASPN SLIT2 MFGE8 ITGB8 SLC39A5 PCM1 PDE4B SLPI TP53 EPHB2 GALNT3 DST CD37 LAMC2 PLXNC1 NKD1 NEK2 SEMA5A ID1 PLAUR AXIN2 IGF1R MCM4 CDC7 BUB1 KPNA2 CSTF3 IGF2 ZIC2 PMEPA1 SLC39A8 VLDLR CTSL JAM2 HGF NCAPG ENPEP DDR2 MMP2 FREM2 USP12 SEH1L TNFRSF11B SKP2 FABP1 GINS2 THBS1 CDK1 BUB1B EPAS1 SAT1 WDHD1 MMP12 EPYC HAUS2 TLR7 PTPRO TGFB1 IL1B SPINK1 ITGA8 MMP13 VAV3 SPRY2 OLFML2B XPOT LUM ZNF680 ORC3 BLZF1 CENPK CD200 POFUT1 SGCD FCGR2A TSPAN13 KRT20 ABCA6 CFTR ENO2 CCND2 RHOB GMNN EPHA4 TSPAN12 MITF PROK2 CHEK1 SPARCL1 SCG2 SNRPD1 SERPINF1 IFI6 CCN1 BAG2 FBLN1 PPBP MGP CXCL10 SOAT1 ADAMTS1 DCN FCGR2B ADAMTS9 SRSF6 IL2RG WNT5A COL1A1 ZNF493 AVL9 IRF8 MXRA5 AGR2 SHROOM4 FMOD SLFN13 TFAP2A CXCL1 LTBP1 ZMYM2 LEPR EPHB3 RFC5 TNFRSF19 VIM SOX9 CPE DOCK4 PIGR PRR11 LRP1 FIGNL1 MAB21L3 LAMA4 EMCN CCNE2 MCM10 EMP1 MMP8 ZNF704 MPZL2 EREG HMMR NPNT AOC3 TSPAN1 RFC3 PRELP CA2 DCBLD2 PTGIS SERPING1 PDCD1LG2 PBX3 NID2 LY6G6D CASK DOCK2 BMP7 PDK3 PTPRR QSOX1 BTC CCR1 ITGBL1 NUDT21 OLFM4 NOX1 PSMB8 ETV1 IL6 GRM8 NETO2 ITGA9 PUS7 BORA H2BC21 ADAM9 NUP205 CENPI ITGA2

Column: 41467_2024_48706_MOESM6_ESM.xlsx-SFig23-Differentially_expressed_genes_only
Genes (50): GBP5 SLITRK6 GUCY2C IDO1 IFIT3 PLA2G7 CXCL13 OAS2 IFI44 ELAPOR1 GBP1 CXCL14 TM4SF20 FER1L6 CAPN9 TFF1 SAMD9L DEFA5 CCL18 CD274 AGR3 BST2 RETNLB CXCL11 GZMA AIM2 CXCL9 APOC1 ATOH1 SYTL5 CCL5 FMO5 KCNA6 FCGBP CXCL10 STAT1 IFNG PCSK1 CTSE ANXA13 REG4 IFI44L MUC12 HLA-DRB1 GBP4 FAM177B FCER1G CD2 MEP1A UGT1A10

Column: 41467_2024_48706_MOESM6_ESM.xlsx-SFig23-Unnamed_5
Genes (48): MS4A8 MT1G MEP1A PROM1 ATOH1 FN1 EREG FFAR4 FAM177B KCNA6 SLITRK6 CTSE L1TD1 LRRC66 STC1 APOBEC1 SPINK1 SMIM31 CFTR CAPN9 FER1L6 CCL18 TNFRSF11A ELAPOR1 ANXA13 GUCY2C UGT1A10 SLC40A1 IQGAP2 TFF1 AGR3 REG4 MRAP2 CYP2C18 RETNLB NOX1 AGR2 MUC17 FCGBP GIPC2 GALNT7 SPP1 CD109 PLCB4 MGAM2 DCBLD2 ADGRG7 ADH6

Column: 41467_2024_48706_MOESM6_ESM.xlsx-SFig23-Unnamed_10
Genes (58): IFI44 PIWIL1 IKZF3 GBP1 IQGAP2 AGR2 CD96 CTSE NDC80 CXCL11 H3C12 CXCL13 SMIM31 OAS2 GDA CD3G PBK ADGRG6 GZMA NPSR1 MT1G CXCL9 PLAAT4 TAP1 MUC17 CXCL10 IDO1 NKD1 SAMD9L CDCA2 DSC3 STAT1 BST2 IFI44L NOS2 DDX60 REG4 ESCO2 TYMS FCGBP SRPX2 GBP5 GBP4 ADGRG7 AGR3 GSDMB KRT23 CCL5 CCDC68 RAB27B IFIT3 IFNG WARS1 DDX3Y PSAT1 HLA-DRB1 H2BC14 UTY
